Gene lists read by software from the paper's tables and supplementary files (Rummagene). Names were converted to human gene symbols, whatever the organism studied; row order is not kept.

Genes (6): GAPDH, CCN1, CD34, YAP1, CCN2, FN1
Column: 11658_2025_764_MOESM1_ESM.docx-0-Antibodies

Paper: PMC12261726
